Source: Rummagene, which extracts columns of genes from supplementary tables. Genes are given as human symbols even where the study used another organism, and not in the table's order.

Genes (5): GPANK1, C6orf47, CLIC1, PRB3, BAG6
Column: v1.xml-Table_3-Coefficients; 12939_2026_2978_MOESM2_ESM.docx-0-Policy_goals

Paper: PMC13660297
